Source: Rummagene, which extracts columns of genes from supplementary tables. Genes are given as human symbols even where the study used another organism, and not in the table's order.

Genes (15): ATF4, ATF5, CAT, DDIT3, GAPDH, GSTA1, GSTA2, HSPD1, LONP1, PRDX3, SOD1, SOD2, TMEM160, TOMM22, TXN2
Column: FEB4-12-2179-s001.docx-0-Supplementary_Table_1_Primers_used_for_quantitative_PCR
Caption: system (Roche, Basel, Switzerland). The oligonucleotides used for quantitative PCR are listed in Table **S1**  Table S1. Primers used for quantitative PCR  Click here for additional data file

Paper: PMC9714381
